Gene lists read by software from the paper's tables and supplementary files (Rummagene). Names were converted to human gene symbols, whatever the organism studied; row order is not kept.

Genes (6): UBA52, RPL32, RPL21, RPL23, RPL26, RPL35
Column: Table_1.xlsx-Origin_of_P_aeruginosa_strains-Unnamed_45; Table_5.xlsx-Distribution_of_isolates-Unnamed_11
Caption: in the 1980s until today (Cramer et al., 2012; Klockgether et al., 2018; see **Supplementary Table S1**)  Data about P. aeruginosa isolates (clone, isolate, CF patient’s age, airway colonization time) and biomaterial (patients’ age, gender, diagnosis) chosen for hPCLS  Click here for additional data file

Paper: PMC9446154
